Gene lists read by software from the paper's tables and supplementary files (Rummagene). Names were converted to human gene symbols, whatever the organism studied; row order is not kept.

Genes (1890): FRRS1, MDGA2, CLNK, JRKL, SYCP2, RMP64, WASF2, EXOG, TMEM184C, HECA, INO80D, SYT14, PSD3, CHRNA2, THAP10, MED12L, GRM4, TPRG1, NCOA7, BCL11A, ENOX1, TOP6BL, DPP10, ASNSD1, SLC4A1, CDH7, DNAJB14, SLCO1A2, ASB7, ID3, PRR32, RIMS1, HID1, NEDD4L, TRIM36, WDR87, TLCD4, HDGFL3, PLD1, CLUL1, ITGA11, GLDN, FAM174A, STRN3, HAPLN1, PTPRB, FAM47E, SLC38A9, REEP3, CEP128, GAPVD1, FREM3, MECOM, TRAK2, ANGPT1, ZNF615, SOCS4, ZNF521, KCNH2, RUNX1T1, STEAP2, ARHGEF33, SPAG9, STRBP, PAK5, CDYL2, C1orf141, PDHX, RPTN, SOCS6, PLK4, PIP5K1B, TMCO5A, MLIP, RACGAP1, RANBP17, EID1, AGMO, KDM5C, PSMG1, FNDC3B, ELOVL2, WDHD1, PCGF5, LUZP2, ESCO2, DMXL1, MYO1D, CREBBP, CATSPERT, ADD2, HIVEP3, RAMAC, SCIN, NALF1, TMEM178B, DCUN1D1, SAMD12, NARF, DST, CDK19, STAM, DHX29, ERG, SMURF2, FGD6, ERCC6L2, NAA30, BNIP3L, MYOCD, TEK, HAUS3, BTBD3, ZNF623, PRND, ADGRB3, GCNT2, XIRP2, EVI5, EMCN, GPC5, OSBPL10, ITSN1, GLYR1, MBD5, LSAMP, HMSD, FBXO48, RGS4, LRRTM4, ERICH3, CNTN1, NUDT21, EPS15, DTNA, CD274, CFAP418, FSD1L, ATP11A, CCDC158, PAPPA2, FREM2, PPP3CA, MUC3A, TMEM132B, CACHD1, FMR1, RTKN2, EIF1B, C2orf69, JAZF1, HIPK3, FLG, TCIM, SLITRK2, MEMO1, WNT5A, LRRC37B, BCL11B, EFCAB5, AP4S1, COPS3, HEPHL1, CRIPTO3, HMGN5, RELN, TMEM45A, RNF11, THSD7A, FCHO2, RHAG, PPP2R3A, GPATCH2, PSMD12, PCM1, GPR63, CTTNBP2, FRK, TRHDE, PTPRD, FRYL, MCM4, LIN28B, CFAP206, LGALSL, TTN, ASPM, ENTPD5, ZNF518B, BMX, CCNB1, TCP11L2, OR8B12, YOD1, GRIN2A, OR12D2, ZBTB18, CAV2, PUS7L, ABCC9, TMEM182, AASDHPPT, TRDMT1, FUT8, HECTD4, KBTBD7, ERI2, BCAP29, AIRIM, LCORL, PAPPA, CCNE2, ATXN7, PCDHB3, MARCKS, NCOA2, MTMR4, FUBP1, HBG2, KPNA4, EPB42, ATP11C, RAB2B, EEF1AKMT2, TMEM65, BUB1B, SPECC1, OPA1, HEMGN, PSMD9, SHLD1, NRXN1, GRIK2, APH1B, ANKRD33, ZMAT4, FOXO3, SPRED1, CCDC90B, TMEM26, SOX9, C6orf62, LIFR, ZNF585A, ZNF451, LDB2, SLC38A11, CDCA8, LRP10, NF1, COL25A1, FILIP1L, CPEB4, TENT5A, SF3A1, DPM2, SEMA3D, SCN1A, NR4A3, PODXL, FIS1, COL5A2, HDX, MMADHC, GRIA2, GABRG1, RAB39B, RIMOC1, KDM4C, TTC39A, CCDC186, USP43, PEX5L, LNX2, TNFAIP6, HACD1, RAPGEF2, APOL6, FBXO15, BUB1, GRIK1, VPS50, ALDH5A1, ATP7A, ZNF501, CCNC, PCSK1, CDKN1C, OR52B2, TBC1D17, MBTD1, ASXL2, EXOC6, MIER3, RAD51, RPGR, KCTD8, ZFAND3, SI, NLGN1, NFE2L3, SLC5A12, HMGCS1, GPR137C, CAMKMT, CR2, ZDHHC2, SEC23A, ITPRID2, LTBP2, DCAF12, PLAG1, LRRC2, IGIP, ZC3H12C, HBD, ZFP30, GPRC6A, NLN, GAN, MORC4, ADRA1A, GGH, HBG1, SYCP3, BMP2K, SATB2, TMEM47, PFDN4, USP14, DYNC2H1, MECP2, CDH5, GOLPH3L, ST3GAL6, UBE2E1, SULF1, SLC30A9, ATAD2, FRAS1, LRP1B, DLGAP1, WDFY3, EYS, USO1, HSPA13, PCDHA4, PPP3CB, UNC13C, HEPACAM2, GALK2, GRAMD2B, PLSCR4, PDZRN4, RFX6, EPOR, ELN, TRERF1, SNX13, CXADR, ANK1, MED13, HACE1, FAXC, TENM1, PLCXD3, SHROOM4, HMGCLL1, CRYBG3, TRDN, EXOSC7, ASXL3, COL4A4, RFESD, MAPK10, FAM135B, PCCA, ETV1, MOCS2, METTL25, C9orf40, CHMP4B, KIF11, GRM8, CMBL, RTCA, FAM47E-STBD1, TET3, HSPA1A, GTF2H1, HSPA2, ZNF334, SPEF2, EPM2AIP1, ELL2, NCAPH, KCTD1, PLD5, RAD18, CLDN1, CREB1, WDTC1, COQ3, C9orf153, VPS13D, SYT16, GINS2, CEP290, GMFB, FEZ2, MYH10, BICRAL, CNTNAP5, PABPC1, DCDC1, KBTBD3, MYEF2, ZNHIT3, KAT2B, ITLN1, NPNT, CDC73, KRR1, EDN1, FAM171B, SLC9B1, LRP8, KCNQ3, PTGFR, ARHGAP5, DIPK2A, ARL4A, SERPINE2, MINPP1, HDIP1, ANKRD26, TMEFF2, HYOU1, BICD1, FBLN2, PPIC, XPR1, KIF15, FZD3, ANKRD31, YBX3, DNAJC24, CAV1, PTGS2, ZNF583, HOMER1, ANKEF1, SLFN14, ACVR1C, CTNNB1, ARID2, SNX16, KATNAL1, WASL, MSANTD4, NXF3, TSC22D2, SPIN4, ACTBL2, NPHP4, ADH1B, SIAH3, MSR1, ALAS2, ZNF346, STX17, GRINA, SLC43A1, KLF9, PEG3, NPY2R, RAB21, UBA6, SLC14A1, TRPC3, LVRN, ARHGEF26, NFYB, SLC9A4, TM4SF18, ST18, GULP1, KLF3, CCNJ, SUCNR1, CARNMT1, NECAB1, AKR1C1, ITGA1, APBB2, NTRK2, PPM1A, SMIM15, NWD2, SIRAL1, MRPS6, ZFPM2, SCLT1, PRKG2, MRAS, FLRT2, LGR4, SCFD1, PCMTD2, IGF2BP2, TRMT13, MYLK4, BAG6, CCDC198, FGF7, DNHD1, XK, MAGI3, MYO1B, RLIG1, RGS17, PCDH15, TTC23L, VPS13A, GPR141, RUNX2, NET1, KIDINS220, MBNL2, ARMCX5, TWIST1, MT-ATP8, COBLL1, NEK10, HBB, LRRC4, NDUFC1, LARP1B, BDP1, B4GALT6, SPAG1, ECT2, STIL, CCDC71L, ATG3, SLC1A3, LPIN2, SELENOP, RAD17, SAMD9, MZT1, FHIT, GRM3, PGRMC2, GPHN, EXOC5, ASF1B, CDK1, IL7, MYBPC1, CTXND1, THOC7, CD226, CNTLN, SLC1A2, DSE, CCDC91, SERPINI1, ZNF704, MDM2, NELL1, ANKFN1, POC1B, CHID1, RIDA, LIMCH1, ZNF664, IL6ST, FAM13C, SIPA1L2, NTM, MUC19, TRIM59, SLC38A2, DPYSL3, ODAD2, E2F4, RHD, SMG7, WDR36, KIF14, TNPO1, KGD4, IFT70A, JAM2, DRAM1, C5, OR8D2, AKAP11, MYO9A, ARHGAP29, CAPS2, FAM229A, PRKDC, SLC7A5, DUSP10, CENPQ, UBR3, FEM1C, USP34, NETO1, DNAJC10, PLEKHA3, KIAA1217, NEBL, CNTN6, GJB7, CISD2, HIGD1A, TXLNG, ANP32E, PPM1L, COL4A3, ACADL, CDH8, CHIA, ACSL3, KCNJ16, AKR1C2, C4orf17, ISCA1, DOCK9, DCHS2, CCDC43, GNB4, ZNF774, SEZ6L, FGF13, B3GALNT1, EPPIN, PPP4R2, MAP2, VWDE, MMRN2, KIF26B, CHRM2, BAG4, TMEM168, HHIP, MBNL3, HECW1, PAPOLG, NPAS3, SHCBP1, SLC35G3, MED13L, FHDC1, DNAJB2, CFAP299, MFN2, MTMR7, MTF2, GFPT1, CA3, RASSF6, UTP15, CHMP5, STAMBPL1, RSRC1, SERBP1, HMMR, GABPB1, CENPF, EDIL3, ARL13B, ONECUT2, CA1, SNAPC1, RNF19A, VGLL3, LMO7, SREK1, EIF1AX, UBE4B, SYNPO2, ZIC5, ELAVL2, OTUD6B, TMPPE, TSPAN13, SHOX2, FGF2, RNF152, MET, SPATA31H1, PFKFB2, TMIGD1, SKIC8, DMAC2L, NEIL3, ZDHHC21, TIAL1, DNAJB4, TEAD1, PLS3, GRIN3A, CHD9, BCAM, ADAMTS5, CNOT7, DOCK4, SYVN1, ZNRF2, RBM27, RDX, TAB2, RHCE, PRR11, WRN, CIP2A, MRTFB, FCRL5, ACSL6, TMEM33, AFF3, KHDRBS3, VTCN1, TCEANC, KIF21A, COX7B, PRDM6, CENPN, PERP, ANXA10, ZNF790, POF1B, PI15, PRIM2, LRP2, C7, ZNF333, UGT3A1, MAGI1, SORBS1, PGAP1, CDC42BPA, UGT8, PLCL1, SLC38A6, TMX1, POLI, MIPOL1, TPH2, TSPYL1, COL19A1, NOVA1, GAD1, EXOSC3, FAT4, CHL1, DGKH, ASPH, CLVS1, ALG10B, CRYM, LRAT, EZH2, SCAI, SLCO1C1, ASAP1, KIF24, ADO, CCDC68, SFRP2, PGM5, ST8SIA3, DCAF10, ZNF519, TRPV6, KIF20B, MUC4, SKA3, GALNTL6, WNK1, NEXMIF, FUNDC2, ITGA2, CNPY1, CEP126, CYLC2, NEK5, MYNN, RGS22, MOB3B, NUF2, TSBP1, ATG2B, CADPS2, SP4, MAGI2, LENG8, ARHGEF12, TSHZ3, GALR1, EPM2A, PDC, GAB1, ING3, RAB11B, ZNF154, VPS37A, NEDD4, RPS6KA6, SCGB2A2, MAD2L1, TRMT10A, PDGFRA, ACSS3, ANKAR, CMAS, MTTP, CITED2, TBCEL, WDR17, OPN5, PTCH1, TTK, TAF1L, HBS1L, KCNT2, KDM5B, PANK3, RNF103, PGAP4, REPS1, AK4, FZD5, CCDC34, SPCS3, HDAC9, KLHL28, CCPG1, ALAD, CAMK2D, GXYLT1, USP44, ERCC6, GART, AGO2, TNRC6B, DDX6, NUP54, DSC2, DOCK7, GALNT5, RMDN2, HBQ1, FGD4, NAALAD2, THUMPD2, DAAM1, STX18, UBE4A, ABCA12, SIN3A, TMEM209, FITM2, USH2A, PARPBP, TMEM63B, UNC5D, IKZF5, KLHL20, CC2D2A, BDKRB2, ANKRD50, BPGM, CCDC149, PRDM11, OMG, USP32, KIAA1586, ALKAL2, ARHGAP32, DCLRE1B, EPS8, RAP2A, GCNT1, TSPYL4, HAL, AQP1, MED21, CLDN8, LZTFL1, ZNF678, KLHL4, CDH11, VBP1, OMD, TENM3, LRRC53, TCF3, KITLG, IFI27, EFHC1, NDC80, PRPSAP2, RCOR1, CACNA2D1, CKAP2, ORC6, PRTG, TMEM126B, EDNRB, ZCCHC4, RPIA, NAALADL2, CDC7, PCMTD1, TPH1, GRIA3, SHPRH, PRKAB2, HSPH1, SOX6, SLC12A2, EFNA1, NUSAP1, KYNU, PPME1, FBXO11, TMTC3, MICU3, NUDT1, DEPDC1B, SCYL3, FANCB, CCDC14, ASTN1, PPP2R2A, PKD2, DDX46, SLC38A5, PABIR1, IRX2, NOG, GCLC, RORB, TRIM9, MUC16, RMND5A, ANGPTL3, MRPL35, ZNF280D, PIGP, CAMK4, CDH19, TNS1, OR4C6, SUPT20H, PLEKHH2, TSGA10, RUNDC3B, PRRC1, CNTNAP4, CBLB, FNIP1, YBX1, DNAH12, CLK4, ATF1, SQLE, NPRL3, MAEL, PTGES3, PCSK2, SLC16A1, CCDC169, RAD21, C1QTNF7, CPNE8, SLC25A37, CHAC2, RBFOX2, SLC30A8, AXDND1, AMFR, ZNF343, DCLK3, TMPRSS4, SLITRK5, MOB1B, BBS7, ARHGAP11A, CKS1B, CENPK, IL1R1, AFDN, NHSL1, TMPO, ATXN1, DPCD, SOCS5, AADAC, C11orf87, ENPP1, GOLGA6L2, JCHAIN, NSMCE2, DNAH11, FGFR1OP2, KCTD9, TAS2R38, ROBO1, TFPI, SH2D4B, NNT, FAM13B, ASF1A, ARG1, CALCB, TESMIN, SECISBP2L, RALGPS2, ACTL6A, KLF12, RRP15, FIGN, SMIM1, ZNF716, MAP9, MUSK, ZC3H6, SH3D19, ADGRL4, FABP2, FRMD4A, RALYL, CHSY3, LAMB1, PIGU, MPZL2, RICTOR, CMKLR2, KCTD16, EPC2, CSMD3, ITPR1, TMTC1, TMEM86B, SNCAIP, CMPK2, GNAQ, CCDC170, KLF17, TOP2A, PCLO, MID1, INTS6, KIFAP3, L3HYPDH, PSMF1, UBE2B, UBAP2, A1CF, SEC14L1, DYNLT5, AASS, CDC37L1, COG6, SMNDC1, CDK8, BBOF1, CNN3, FOXO4, UBB, IRS1, AMPD3, PPP2CB, NEDD1, ST13, ZNF229, GCLM, MSL2, VANGL2, GABRB3, HIPK1, DMTN, YWHAG, SRSF6, GAS2, ACSM5, RIMS2, FLRT3, CCDC7, ZNF528, SWT1, NEK2, SERPINI2, NPTN, MAS1, ALKBH8, SUDS3, UHRF1, TMC1, PRMT9, AHI1, CLRN1, LARP4, MARK1, BRD4, SLC2A1, ZWINT, PABPC5, CD2AP, ADAMDEC1, EEA1, PLS1, QKI, AKAP7, PDE8B, CFH, SCN2A, ZBTB10, PPP1CB, PTPN12, ZFX, XKR9, CNR1, C1orf52, RRM2, RAP2C, FBXO30, KHDRBS2, GPBP1L1, TLK1, SLC7A11, ZDHHC17, SLC35G1, PKP4, ZNF462, PNPLA2, CYP19A1, PDCL, SLC25A31, PHLDB2, GPN3, EXOSC4, BAAT, CALCRL, RAB8B, TANC1, CCDC18, SYNCRIP, PDGFC, MRPL19, BMPR2, ZNF391, STK3, OGN, RBMXL1, PDE1A, PRUNE2, RAB11FIP2, MKNK2, ZNF182, MBD2, CENPE, FEZF1, NINJ2, ABI2, DCSTAMP, PPAT, DYNLL2, PER1, RBM46, PHF6, FAM13A, MMS22L, SLC8A1, ZNF273, KSR2, FAM221B, FAM114A2, TMT1A, ZNF385D, WASF3, PHACTR2, ATP10B, CIAO2A, MTUS2, MAN2A2, ARHGEF10, POLR2A, BARD1, FBN1, RAB6B, ART4, ESRRG, ACHE, RANBP10, DR1, CD180, AKT1S1, DLG2, PMP2, FRA10AC1, MINDY3, TBC1D22B, TMTC2, CDIN1, KCTD12, CTSL, LGALS3, MKI67, LEPR, CLCN4, TFDP1, PYCR2, OSMR, DYRK3, DGKK, SLC12A1, ZNF518A, NATD1, KCNC2, FAT3, MBTPS2, FUT9, FCRL4, EIF3J, CHN1, CYBRD1, CNKSR2, DNAH14, RNF182, SEMA6D, OR6K3, SGIP1, TDG, FAM117A, DNAJC6, CADM2, GALNT13, SGCE, ANKRD1, NEGR1, ERCC4, RAB5A, HSPBAP1, SELENBP1, OBSCN, TRPA1, LARP1, BNC2, OPTN, TCHH, PDLIM3, AMIGO2, AP1B1, IGFBP5, VSIG1, DTWD1, LAMA4, ABCB10, RBM26, MID1IP1, TRPM8, KCNB1, SRCAP, GAGE1, CETN3, GATM, NCAPG2, SOX5, LIN9, SMC2, TM2D3, NTRK3, WWTR1, PIGC, DENND1A, GRHL2, CYYR1, SLC24A2, RAP1A, BRMS1L, AFF1, CAST, BRWD3, ENPEP, TASOR2, DNAH8, ZNF776, VWF, GYPE, COL28A1, ZNF367, SLC7A14, YIPF6, POLD4, COL21A1, ACVR2B, ADAM9, ARID1B, UQCC6, ARHGAP6, TENT5C, ZBTB38, SNX18, HMBS, TRIM71, RCCD1, SPRY1, CDH12, ATP23, PCNA, IL33, CDH2, LDHAL6A, FRY, SKIL, PTPRQ, NOSTRIN, PHACTR3, NECTIN3, SLC22A4, TANK, PTS, CDK14, OPCML, DNAH7, GLIPR1L2, CRIPT, CHODL, GPAM, CYP8B1, SUMO4, RPEL1, MT-ND3, GRIN2B, SPRY3, HMCN1, GDAP1, CPLX4, MZT2B, NBPF1, DZIP3, SCN9A, TRIM10, LYRM7, ADGRL2, MPDZ, PGM2L1, LONRF2, SLC16A12, SGMS2, FOXC2, SLC6A8, EHF, HNRNPR, ZNF23, NEUROD1, AUTS2, ETV7, DCLK1, PTPRO, KIF3A, FLCN, TYMS, RXRA, STX7, NTNG1, SMC4, P4HA2, ANLN, DPP4, ENAH, ZNF681, ZNF181, PREX2, AIDA, KCNAB1, SLC17A8, DIMT1, CEP44, PI3, ALPK2, GPM6B, COL9A1, NSUN3, CKS2, ABCA8, RPS6KA5, CFAP69, ELAVL4, IRAK1BP1, DLGAP5, RNF14, CLPB, HMGB3, TEX15, CHORDC1, NTS, MDGA1, EPB41L4B, SPARCL1, TIGD6, FMN1, DCAF8, AKR1D1, MYL4, ADGRD1, QSOX2, ZFYVE1, SSPN, SLC18B1, SLC7A1, ZNF217, TJP1, ZNF81, GABRA3, ADGRV1, UACA, RPRD1B, HCFC1, AK7, LUM, FOXN2, RAB30, CCDC150, SCML1, JCAD, PGM3, MYOZ2, LIPT1, RIN2, SPOCK3, INSL4, NOL4, DTL, STXBP6, NPY1R, SLC37A4, TMEM106B, DGKB, ABCA13, SNCA, KNSTRN, TRAK1, CDC40, MAGOHB, BCL9, CNOT2, NEK7, NME9, ABCB5, C18orf54, SLC13A1, ZNF726, IFT56, ALG10, E2F7, E2F2, KCNJ1, VEZT, CFI, SERTM2, RP1, RADX, KIAA1549L, RGSL1, ZNF100, RPA3, REXO2, YTHDC2, PIEZO2, ABI3BP, CDC27, RASSF3, MUCL3, C1S, COL3A1, ZNF599, KRT222, PTPRF, FN1, MTMR3, ITPR2, GLRX2, PIK3CG, DDI2, GTF2A1, GPC3, PLAGL2, CPB1, CLMP, RSAD2, PBK, LRRN1, PRRG1, DAB1, GUCY1A2, HELZ, HLF, TRMT1L, PKIB, NAP1L2, FMO2, ZNF460, PDS5B, DSPP, TPRKB, SEMA3E, MMAA, ZNF19, SOX11, RAPGEF5, PABPC4L, TMA16, DSC3, SP2, RTL9, CYP3A5, NID2, MYO16, ENAM, UBE2W, CD59, SNAPC3, PAWR, MSI2, ST6GALNAC4, ZNF471, TXNL1, SLC5A7, UQCRB, RAB12, FPGT, B4GALNT2, ZNF214, CNTN5, ALMS1, SEMA3A, ABHD12B, SLC1A1, GAS2L3, OAT, PRPS2, ABCG2, ABCC2, PCDH9, SMYD1, TBC1D8B, ARMC1, ZNF799, BMP5, EIF4E, PPP3R1, TNKS, TMEM67, EMC2, RNF175, NAV3, TBL1XR1, PSME4, KTN1, H3C8, SNTN, CRIM1, CRADD, TAB3, TMCC2, ZHX1, PTPN23, SLMAP, G3BP1, SCN7A, AMDHD1, SNTG1, ABCA1, LEKR1, PARM1, LNPK, PSG11, CHP1, PALMD, TMEM169, EDEM3, GYPA, BRAF, BMP3, SPDL1, HELLS, GPKOW, MFHAS1, AADACL3, SALL3, LRRC1, CDC20B, DENND1B, GABPA, SERPINB13, TRPM3, ATG14, MAGEB18, TGM2, MIS18BP1, CNIH3, BMP4, PHKB, CTNND2, INPP5F, ANKRD34B, ART3, DEFB127, DLC1, CTSE, TRA2A, CCDC141, PLP1, ADGRG4, ADAM32, TSPAN7, ZKSCAN8, TRIM2, GPLD1, GBP6, BAG2, GABRB2, FAT2, LMLN, FXR1, MACO1, TMEM260, DGKE, PPM1E, ZFHX3, SASS6, RNPC3, SLC19A2, SUPT3H, NUP42, HBA1, ARHGAP42, PCSK5, FGF1, WDR41, MIA2, MYO3A, RUFY2, AMMECR1, DMD, CALN1, SERINC1, RFX3, TSPAN19, GADL1, PAK3, PTPRK, BTG3, FAM111B, ERBB4, TRPC5, ECM2, NPEPPS, GPATCH2L, EBF1, MIIP, IMPG2, GRIP1, UBE3B, NR2F2, CCNDBP1, KPNA5, SNRNP48, MINAR1, NCOA3, ELF2, KANK2, ANK2, ARHGAP21, FGG, EGR3, HECW2, CSRNP3, LHFPL6, KIF18A, GRID2, CXXC4, CDCA2, SLC25A46, PGGT1B, RBM45, NUCKS1, CSMD2, ZBTB44, GID4, CP, PABIR2, MRC2, C1D, BSG, SRGAP2C, ZSWIM2, PON3, SESN3, GTF2A2, ZDHHC13, RAB3IP, ESR1, NRCAM, RASGEF1B, CHST9, ZBED8, NDRG1, TCHHL1, ZNF257, MAML3, CIC, NEB, FRMD6, LMO4, ARL15, TMEM200C, RHBDD1, PPP6R3, CFAP47, CFTR, ZNF714, NXPE1, COX18, ABCD3, SCN11A, RAPGEF4, FGF9, EARS2, SLC9B2, ZNF772, MARCHF6, CLIC2, NFIX, GNG12, IL1RAPL1, VWC2L, BIRC2, IMMP2L, FAM177B, RASAL2, SLC35F5, ZNF449, GIPC2, SCOC, ARHGAP28, FSIP2, DET1, PRLR, LCOR, PON1, UBR2, TRIM23, MLLT3, RCL1, VCPIP1, DNAH5, ZCCHC10, HAS2, CCNA2, USP15, STXBP4, CYB5A, GYPC, GOLIM4, PBX3, TRIT1, MCCC2, SMAD4, TK1, CRISPLD1, EGR2, EMP1, POLL, SFRP1, NCAPD3, SLC36A1, BBS9, MORN2, CDKN3, FASTKD1, SLC25A38, DIAPH3, TEKT1, ERC2, CCNK, DLEU7, C1R, DENND4A, C11orf71, BTF3, RWDD2A, RSBN1, LRCH2, RGS5, MAOA, CADM1, EYA4, CPOX, RNF2, GJA1, CCNB2, MUC12, NDUFS4, MITF, NCKAP1, UGT2B15, CSMD1, EPHA7, GKAP1, PCTP, SPATA7, CCDC15, MCM9, RPAP3, PCDH20, PLVAP, TMEM135, KEL, TRAPPC13, PPDPF, FECH, MCTP1, CDK6, ZYG11B, DYRK1A, CEP55, LRTM3, UBE2T, PAQR9, OTOGL, SEC62, SNX4, MICAL2, ATG12, SCD5, RNF217, PLXNA4, ADAM22, ANO3, DCK, STK38L, SLC28A3, PIKFYVE, SPTA1, GMNC, PLCD4, PM20D2, PIAS2, ST6GALNAC3, MAP4K5, WDR26, GTPBP1, DCAF11, MUC17, ZGRF1, NHLH2, PLPP3, ADGRF5, NUPR1, AKAP6, SIKE1, CBLN4, PIK3C3, FGF14, NFIA, GPM6A, ABCA10, TYW3, KCNA3, DIPK2B, ID1, NPR3, SNX8, XKR4, RAG1, DCBLD2, ANK3, PTPRG, PDE11A, CCSER1, WDR43
Column: 41467_2020_17150_MOESM4_ESM.xlsx-Table_S2-Genes_upregulated_in_locPDAC_CTCs_vs_HD_FDR_0_1

Genes (640): ATXN1, STXBP4, CACNA1A, CD274, SLC22A5, PAX1, PCLO, MIPOL1, POMT1, SERPINA10, ZNF687, OAS3, ZNF250, PLEKHG2, LIFR, VASH2, OR12D2, OPCML, ZNF774, SLCO5A1, GLI1, GPR161, ZNF557, CLDN23, DST, FCRL5, PODXL, PABPC4L, LRTM3, AK4, FAHD2A, FAM186A, NCKAP1, MYH10, SLIT3, GOLGA6L2, CASQ1, MPPED2, CHODL, TMEM26, PPM1E, MYLK3, GARIN1A, COLGALT2, SLC22A8, EEIG2, PPP1R13B, ZNF623, CNTNAP5, PIAS2, RERE, ZNF528, NPNT, TMEM135, PLD1, ANKFN1, GRIN3A, SLC1A4, ZDHHC11, DNAH14, NRCAM, CHM, KIRREL3, APBB2, COL25A1, NLN, PPP1R3D, SEMA6A, TRIM2, MUC16, TIGD6, TRIM7, KANK1, GALNT13, MAP3K9, FGG, KLF12, GPR63, RGS4, MSANTD4, LMLN, SCD5, NME9, PFKFB2, FAM47E, TAF1L, ST8SIA2, ENPP1, TRDMT1, LRRN2, PCDHGA11, HRNR, MCM4, LRRN1, RNF152, CNTLN, CPB1, CCDC87, KCNA1, CCDC141, FBN1, AFF3, ANKRD50, ZNF518B, UGT3A1, ADGRG4, SEMA3E, TMEM178B, CHRNA3, SEMA3A, RNF217, CACHD1, NPY2R, LRP8, VWDE, TSPAN19, ADGRV1, CD276, RTL9, SNX33, PLEKHD1, KCTD16, VGLL3, DMD, IL1R1, PLCXD3, MET, IMPG2, HELLS, RPS6KA5, CSMD2, XIRP2, PDZRN4, SLC12A1, GAB1, PPP2R3A, SYT16, KDM5B, DGKK, ZFP28, SCIN, ACOT11, FRAS1, ST18, USH2A, ATXN1L, CAMK4, GRIN2A, WSCD1, SV2B, EGR3, CYP4F8, XKR4, SIK2, ESR1, DSC2, MIER3, NPAS2, FRK, PRLR, SRRM3, GCNT2, LRAT, PSG11, CSRNP3, BICD1, HMCN1, MYOCD, ZNF19, FAT1, KBTBD3, FAM111B, ZFYVE28, SLCO1C1, TTN, EYA4, ASTN1, UNC45B, FZD3, EXT1, PRRG3, PSG1, ALG10, TEX15, PRR32, EHF, MYOZ2, PTGFR, CLRN1, PTPRB, HIF3A, DISC1, FUT9, ZNF334, MAN1C1, ABCA13, B4GALNT2, FMO2, CCDC158, RANBP17, DYNLT5, MRTFB, BDNF, TMPPE, CHST9, SYT17, ATOH8, MAPK10, ALKAL2, KLHL11, TDRD6, NTRK3, KITLG, CSMD3, IGSF10, BATF2, KCNC2, ALMS1, ARMCX4, GRHL2, CHSY3, IGFN1, LHCGR, DYNLT2, ZNF619, PRTG, VWC2L, BTBD3, CNR1, ASPRV1, RAB11FIP2, GRM3, PHACTR3, DRP2, SEZ6, CECR2, CEP128, CCSER1, SPATA7, ZNF662, COL28A1, CYP19A1, SLC25A34, PEG3, DPP6, ZBTB39, NOVA1, KCND2, ESRRG, LRCH2, TRPC3, DSPP, COBLL1, SLC16A12, PLA2G4F, ERVW-1, SLC7A14, PRRG1, GABRA3, MCM9, GPR135, KCNG4, RAPGEF4, ZNF585A, INHBE, CHRNB4, LGR4, MPDZ, SH2D4B, SLC1A1, NDN, SPRY3, A1BG, PCDH9, UBAP2, IL17RE, COL6A3, NPAS3, B3GALT5, NWD2, ANKAR, PCYOX1L, DNAH7, ALKBH6, SPEF2, MMAA, CALN1, HECW2, IGF2BP1, LARP6, CADPS2, ANK2, CD164L2, CDH5, THSD4, SMCR8, ZNF471, TSPAN11, AJAP1, ZSWIM5, HDX, PCBP3, DOCK9, DTNA, ELOVL2, IGIP, ZNF462, CFAP221, RASSF6, TRDN, MXRA5, ATP10B, SLC38A11, CFAP44, DLGAP2, HECW1, GAN, ZNF181, TLCD2, CFTR, L3MBTL1, LRRC37B, KCNQ3, SIAH3, FITM2, ANO3, DGKH, FAM13C, DKK2, TRIM36, GALNTL6, OSBPL10, ITPKC, NAV2, RTKN2, IFT56, SLCO1A2, DUSP16, DOCK7, BCORL1, IL17RD, PPARGC1B, LMTK2, PTPRO, CHRM2, SRGAP3, GPRC6A, PURB, PLCL1, ALG10B, LRRC53, NCOA2, CCDC169, NALF1, WDR87, TMTC1, ARHGAP29, MTCL1, GXYLT1, STPG1, DNALI1, KY, CTTNBP2, ANKRD33B, SLC35F5, ACOX2, CABLES1, SLC5A7, HDAC9, FAM110B, AKAP6, EDIL3, WDR27, ITGA1, PKIB, APLNR, EFCAB5, TMEM200C, NTRK2, DTWD1, CDYL2, EFCAB12, GJB7, TMPRSS4, FARP1, TMCO5A, TTC22, GREM2, DLX4, KYNU, MAS1, KIAA1958, TCERG1L, TANC2, ANKRD31, PIRT, KCNK3, RPH3AL, ZBTB10, GABRB3, GMNC, SLC28A3, GRIP1, XCR1, TMEFF2, UNC13C, SH3D19, DAB1, GPT2, DNAJC10, FBLN7, THNSL2, PON1, FEM1C, KLHL25, CFH, ZNF799, TRPM8, FAT2, SUPT3H, TCHH, FXYD2, MYH11, RALGPS1, ACVR1B, TTC28, PCDHGA6, SSC5D, DLGAP1, SLC34A1, GRIK2, GABRB2, CPLX4, ZNF449, ZFP41, SRRM4, SPACA6, NPR3, FEM1A, CATSPERT, FAT4, PEAK1, TNFRSF11A, LUM, SVOPL, MYT1L, KLK10, TACC2, UBAP1L, ARHGEF33, RASGRF1, PLAG1, FSIP2, ZBED8, CSNK1A1L, TMEM132B, ADGRB3, TEAD1, MUC22, PLEKHA6, BEND7, SHISA7, FANCC, SHPRH, IGFBP2, AKR1C1, CDH26, SLC5A12, ST8SIA3, NXPE1, TFAP4, WSCD2, NOD2, SMG6, NEXMIF, MTMR7, CNNM2, PTPDC1, NEBL, OGG1, NR1I2, OR4C6, EYS, GRIN2B, KLHL4, ASPH, ZNF615, DIPK1C, PAX9, GUCY1A2, TBC1D24, TNFRSF13C, ERCC4, DISP2, SGMS2, PALMD, BAAT, SLC30A8, KCNK10, TULP4, ZDHHC14, SCN11A, COX18, PXDN, KMT2D, TESK1, KIAA1671, TFCP2L1, LVRN, HS3ST1, GSTZ1, TRPC5, IFT70A, DZIP1L, PRUNE2, MUC19, KSR2, IQCC, GRID1, FAT3, SHROOM3, CALCB, AMER2, KHDRBS3, PTPRG, ZNF501, IQSEC3, NPAP1, OPN5, DCSTAMP, MXRA7, TBC1D10A, RIMS1, MSR1, CDH8, NR4A3, MAL2, OR6K3, FEZ2, SLC41A3, ZFYVE26, PSPN, URB1, VSTM2A, MORC4, ADRA1A, KIF24, ANKEF1, TRPV6, ZNF460, CLNK, PCSK5, ADH1B, SCAI, COL4A4, SLC24A2, NRXN1, BTBD19, RPTN, PRSS16, TRIO, COL5A2, PAPPA2, CYP2B6, LRRTM1, TRIM16, AOC2, AADACL3, CHST6, PLEKHH2, ERICH3, HEPHL1, BMP5, STIL, ACVR2B, ZNF678, NTNG1, CLDN1, AKAP11, ZDHHC22, SERTM2, SLC2A11, ACSS3, LAMA4, HAUS8, PRICKLE1, MAB21L1, PDLIM3, KIAA1549L, MARK1, ARL13B, TTC23L, PCDH15, DLG2, VTCN1, PCSK1, SNTN, CLVS1, NKD1, TMEM169, SOCS7, FREM3, EPB41L4B, HLF, ICA1L, CHAMP1, HPCAL4, ZNF704, ZNF831, TPH2, MAGI2, CR2, TG, SARM1, MID1, MUC17, DCLK1, CHRM3, FBN3, GIMAP5, DLEU7, CTXND1, CYP3A5, OMG, NRSN1, DACT3, SLC1A3, ANK3, ZNF287, ZNF549, FAXC, MUC4, ZNF280D, FRMD6, TBC1D30, STAB2, PRDM6, PRKG2, STEAP2, TCHHL1
Column: 41467_2020_17150_MOESM4_ESM.xlsx-Table_S3-LIN28B_correlates

Paper: PMC7335061 (part 1 of 2)
